Paper: PMC6125417
Gene lists read by software from the paper's tables and supplementary files (Rummagene). Names were converted to human gene symbols, whatever the organism studied; row order is not kept.

Column: molce-41-8-733-suppl2.xlsx-②-Gene
Caption: the patients (Fig. 3A; a complete list and details of AS events in the **Supplementary File S2**)
Genes (95): DHX33, MTRR, COPS2, ARHGAP11A, UBE2K, OGT, NCK1, FANCI, MPHOSPH9, XPO1, CLNS1A, INTS13, LRPPRC, TRIP12, TMEM126B, PTPA, TBK1, KMT2C, MRS2, SPDL1, PIK3C3, RNF216, PLOD2, VEZT, DDX3X, ARID2, PPHLN1, PRKAA1, AAAS, INTS10, ANAPC5, DAP3, CEP170, ESCO2, LIAS, SMAD5, KIN, IQCB1, BRCA1, ADGRL2, ANLN, AAGAB, CCNB1, UBE2Q2, DZIP3, SUGP2, DMTF1, TAF1D, ATP2A2, KDM6A, BTF3L4, LARP4, NUSAP1, SLC25A32, POLG, NCAPG2, DEK, CASP8, PACRGL, KIF23, PCNX4, CRIM1, MARCHF7, YY1AP1, CHKB, DDX50, IMMT, GDI2, CSDE1, ABI1, MELK, THUMPD3, FLNB, CDC27, CPNE1, ARL14EP, G2E3, PSMA4, CENPE, GIT2, TBC1D31, CCT6A, KIAA0319L, SPAG5, NUP54, NSUN2, VRK2, GCLC, UBAC2, PLK4, FXR1, CTNNB1, PARD3, PARPBP, ERBIN

Column: molce-41-8-733-suppl2.xlsx-③-Gene
Caption: the patients (Fig. 3A; a complete list and details of AS events in the **Supplementary File S2**)
Genes (90): KANSL3, PRRC2C, WSB1, ENAH, RNF41, CCNQ, CENPA, ADA, DPP7, LARP1, PRDM4, PSME4, RAN, GALE, CLINT1, EML3, MISP, TJP1, HERC4, HUWE1, GSK3B, MTMR12, TRAK2, TMEM106C, CDKN3, ANXA2, ZNF207, KIF2C, NRCAM, SLC71A2, DDX5, MICAL3, TPD52L2, TAF6, MFF, ARID4B, PIGF, GANAB, KRIT1, TINF2, MYO1B, AKR1C2, NCOR2, BLTP2, SPP1, RBIS, SNAP25, SCOC, HARS2, CLASP1, DPH7, ESYT1, NQO2, RPS25, SRRM1, RPAP3, TMEM126B, RFC2, PRC1, HM13, UBQLN4, PSAP, ZNHIT3, KIFC3, FGFR1, MPRIP, ZDHHC16, SYNE1, IVNS1ABP, PPP2R5D, ADD1, CTNNAL1, TCOF1, SLC30A6, SLC4A2, FANCB, CDC25A, UBE2O, ARMC10, PTK2, AMZ2, ZNF384, ASXL2, RPP40, PARL, UBQLN1, CIZ1, TIMM9, UCHL5, EHMT2

Column: molce-41-8-733-suppl2.xlsx-④-Gene
Caption: the patients (Fig. 3A; a complete list and details of AS events in the **Supplementary File S2**)
Genes (37): ANAPC10, PARD3, EAF1, STRAP, STAMBPL1, PACRGL, PLOD2, DPH5, LSM14A, ALG2, MORF4L2, KDM6A, EZH2, SMN2, HMGCS1, PALS1, ELP2, THOC2, NUMB, EFCAB14, CUL5, MARK3, TMEM14B, FANCI, FNBP4, NUP54, SMN1, AXL, BCOR, SKA2, PON2, MNAT1, UBE2K, RIPK2, B4GALT4, PICALM, ERBIN

Column: molce-41-8-733-suppl2.xlsx-⑤-Gene
Caption: the patients (Fig. 3A; a complete list and details of AS events in the **Supplementary File S2**)
Genes (22): RNF14, PPP1R12A, CENPV, ENGASE, ORMDL1, KCTD9, TMEM126B, MPI, MORF4L2, RBM39, COPS3, ZFAND1, TRIP10, NRCAM, RPS24, TPM2, ZFAND5, MBIP, MITD1, BAX, PCBP2, LTBP4

Column: molce-41-8-733-suppl1.xlsx-①-Gene
Caption: was limited (Fig. 1B; a complete list and details of AS events in the **Supplementary File S1**)
Genes (74): PIK3C3, TBC1D31, STAMBPL1, ADGRL2, STRAP, ELP2, PACRGL, BCOR, KMT2C, THOC2, FXR1, DHX33, FLNB, NCAPG2, SKA2, FANCI, TBK1, TRIP12, LIAS, CENPE, CPNE1, ESCO2, KIAA0319L, B4GALT4, NUP54, POLG, EZH2, GIT2, UBAC2, DEK, KDM6A, IQCB1, CHKB, CSDE1, AAGAB, EAF1, DZIP3, PRKAA1, MARCHF7, SUGP2, IMMT, ATP2A2, MRS2, XPO1, KIN, NCK1, KIF23, DPH5, PARPBP, VRK2, PLK4, ANLN, CLNS1A, LARP4, MPHOSPH9, OGT, DMTF1, CCNB1, BRCA1, SLC25A32, PON2, PTPA, UBE2K, GCLC, INTS13, MELK, ABI1, PARD3, HMGCS1, ANAPC10, ERBIN, G2E3, SMAD5, ARL14EP

Column: molce-41-8-733-suppl1.xlsx-②-Gene
Caption: was limited (Fig. 1B; a complete list and details of AS events in the **Supplementary File S1**)
Genes (26): NUSAP1, CDC27, YY1AP1, SMN1, BRCA1, LRPPRC, DAP3, INTS10, TAF1D, UBE2K, RNF216, ALG2, NUP54, PPHLN1, PSMA4, PICALM, TMEM14B, NSUN2, DEK, BTF3L4, NUMB, ARID2, TMEM126B, MARK3, DDX50, THOC2

Column: molce-41-8-733-suppl1.xlsx-③-Gene
Caption: was limited (Fig. 1B; a complete list and details of AS events in the **Supplementary File S1**)
Genes (110): UBE2O, PRDM4, ADD1, COPS3, CCNQ, PTK2, PIGF, PSAP, TCOF1, NCOR2, CIZ1, ZDHHC16, ENAH, RAN, RBIS, TRAK2, MTMR12, RPP40, NQO2, CENPA, SYNE1, PSME4, ADA, MORF4L2, ASXL2, MYO1B, RFC2, ORMDL1, RPS24, GALE, PRC1, NRCAM, HERC4, CLASP1, GANAB, TPD52L2, IVNS1ABP, RNF14, KANSL3, PRRC2C, ESYT1, LARP1, MBIP, RPAP3, UBQLN1, ENGASE, SLC30A6, TMEM106C, MFF, ARMC10, MISP, RBM39, ZNF207, ZFAND5, SNAP25, FGFR1, DPP7, PPP2R5D, KCTD9, MPRIP, BAX, EHMT2, MICAL3, ZNHIT3, PPP1R12A, SRRM1, PCBP2, CTNNAL1, AMZ2, CLINT1, HARS2, SCOC, LTBP4, RPS25, TINF2, PARL, TIMM9, ZFAND1, SLC71A2, KIF2C, BLTP2, FANCB, KIFC3, RNF41, TPM2, ARID4B, DDX5, HUWE1, SLC4A2, MPI, CDC25A, TAF6, CENPV, CDKN3, TJP1, GSK3B, SPP1, UBQLN4, TRIP10, UCHL5, WSB1, ZNF384, ANXA2, AKR1C2, TMEM126B, KRIT1, EML3, HM13, MITD1, DPH7

Column: molce-41-8-733-suppl1.xlsx-④-Gene
Caption: was limited (Fig. 1B; a complete list and details of AS events in the **Supplementary File S1**)
Genes (37): LSM14A, FNBP4, AXL, PALS1, UBE2K, COPS2, PCNX4, MORF4L2, CTNNB1, FLNB, PARD3, ANAPC5, CCT6A, SMN2, SPDL1, THUMPD3, RIPK2, CUL5, PARPBP, MTRR, SPAG5, UBE2Q2, CASP8, DDX3X, CRIM1, GDI2, IQCB1, ARHGAP11A, VEZT, CEP170, MNAT1, EFCAB14, PACRGL, AAAS, PLOD2, MELK, FANCI
